Paper: PMC10267292
Source: Rummagene, which extracts columns of genes from supplementary tables. Genes are given as human symbols even where the study used another organism, and not in the table's order.

Column: v319.xml-Table_1-Kinase
Genes (13): BRAF, FGFR1, FGFR3, JAK2, MET, NTRK1, NTRK3, PDGFRA, PDGFRB, PRKCA, RAF1, RET, ROS1
